Source: Rummagene, which extracts columns of genes from supplementary tables. Genes are given as human symbols even where the study used another organism, and not in the table's order.

Genes (192): ADNP, AMFR, ANAPC11, ANKIB1, ARIH1, ARK2C, BARD1, BFAR, BIRC2, BIRC3, BIRC7, BRCA1, CADPS2, CBLB, CBLC, CBLL1, CGRRF1, CHFR, CNOT4, COP1, DTX1, DTX2, DTX3L, DTX4, DZIP3, HLTF, IRF9, KAT6A, LNX1, LNX2, LONRF1, LONRF3, LRSAM1, MAP3K1, MARCHF2, MEX3B, MGRN1, MIB1, MIB2, MID1, MID2, MKRN1, MKRN2, MKRN3, MNAT1, MSL2, MTF2, MYCBP2, MYLIP, NEURL1, NFX1, NHLRC1, NSMCE1, PCGF1, PCGF2, PCGF3, PCGF5, PCGF6, PDZRN3, PEX2, PHF21A, PHF7, PJA1, PJA2, PML, RAG1, RBCK1, RBX1, RC3H1, RC3H2, RFFL, RFPL2, RFPL3, RFWD3, RLIM, RMND5B, RNF10, RNF103, RNF11, RNF111, RNF112, RNF113A, RNF113B, RNF114, RNF115, RNF121, RNF122, RNF123, RNF13, RNF130, RNF135, RNF139, RNF14, RNF141, RNF144B, RNF146, RNF149, RNF150, RNF151, RNF152, RNF157, RNF166, RNF167, RNF168, RNF17, RNF170, RNF175, RNF182, RNF183, RNF186, RNF187, RNF2, RNF20, RNF24, RNF25, RNF26, RNF31, RNF32, RNF34, RNF38, RNF40, RNF41, RNF43, RNF5, RNF6, RNF7, RNF8, RSPRY1, RUFY1, SH3RF1, SH3RF2, SHPRH, SIAH2, SNURF, STUB1, SUPT4H1, SYTL4, SYVN1, TOPORS, TRAF2, TRAF3, TRAF5, TRAF6, TRAF7, TRAIP, TRIM10, TRIM11, TRIM13, TRIM15, TRIM2, TRIM22, TRIM24, TRIM26, TRIM28, TRIM3, TRIM31, TRIM32, TRIM34, TRIM35, TRIM37, TRIM38, TRIM4, TRIM40, TRIM41, TRIM43, TRIM47, TRIM48, TRIM5, TRIM55, TRIM56, TRIM60, TRIM62, TRIM63, TRIM65, TRIM68, TRIM69, TRIM72, TRIM74, TRIM8, TRIM9, UBOX5, UNK, VPS11, VPS41, VPS8, ZMYND11, ZNF598, ZNRF1, ZNRF2, ZNRF3, ZNRF4, ZSWIM2
Column: msb200976-s1.txt--RING
Caption: Supplementary Table 5

Paper: PMC2779090
